Paper: PMC11037432
Gene lists read by software from the paper's tables and supplementary files (Rummagene). Names were converted to human gene symbols, whatever the organism studied; row order is not kept.

Column: ziae028.nxml-Table_1-Nearest_Gene
Genes (10): BMP4, CPED1, CYP19A1, EYA4, OPCML, RHPN2, RSPO3, TMEM135, VTI1A, WNT16
